Paper: PMC8312547
Source: Rummagene, which extracts columns of genes from supplementary tables. Genes are given as human symbols even where the study used another organism, and not in the table's order.

Column: DataSheet_1.docx-1-Names
Caption: were obtained at admission, reflecting lung, liver, renal and cardiac function and hemostasis ( **Supplementary Table 6**)  Click here for additional data file
Genes (60): ARG1, AXL, BCL6, BIRC5, C1QB, C3AR1, CAMP, CCL1, CCL13, CCL27, CD274, CDK1, CEACAM1, CEACAM6, CEACAM8, CFB, CHIT1, CLEC5A, CR1, CRP, CTAG1B, CTSG, CXCL10, CXCL11, CXCL3, FCGR1A, FN1, FUT7, IFI27, IFIT1, IFITM1, IL10, IL18R1, IL1R2, IL1RN, IRF7, ISG15, LAMP3, LCN2, LTF, MAPK14, MPPED1, OAS3, PBK, PDCD1LG2, PLAU, PPARG, PRAME, RRAD, S100A12, S100A7, S100A8, SERPING1, SIGLEC1, SPACA3, SSX4, TLR5, TNFRSF17, TREM2, ULBP2

Column: DataSheet_1.docx-1-Names_1
Caption: were obtained at admission, reflecting lung, liver, renal and cardiac function and hemostasis ( **Supplementary Table 6**)  Click here for additional data file
Genes (60): ARG2, BATF, BST1, C2, C6, CASP1, CCL8, CCR1, CCRL2, CD24, CD38, CD59, CD63, CD70, CSF3, ELANE, F12, FCER1G, FLT3, IFI16, IFI35, IFIH1, IFIT2, IFITM2, IFNL2, IL12A, IL18RAP, IL1B, IL1R1, IL24, IL25, IL4R, IRAK2, IRF4, ITGA1, ITGA2B, ITGAM, ITGB3, ITGB4, LILRA5, LY96, MAGEA3, MERTK, MUC1, MX1, NFKBIA, OSM, PDGFC, POU2AF1, PRG2, RIGI, SOCS1, TAP1, TLR2, TNFSF10, TNFSF13B, TNFSF15, TTK, VEGFC, XCR1

Column: DataSheet_1.docx-1-Names_2
Caption: were obtained at admission, reflecting lung, liver, renal and cardiac function and hemostasis ( **Supplementary Table 6**)  Click here for additional data file
Genes (58): A2M, ADORA2A, BST2, C1QA, C9, CCL18, CD14, CD164, CD207, CD58, CDKN1A, CEBPB, CKLF, CLEC4A, CREB5, CSF1R, CTSL, CXCL2, EGR2, ENTPD1, FAS, FCGR2A, FCGR3A, FPR2, ICAM1, IFNGR1, IFNL1, IL17RA, IL27, IL34, ITGAX, JAK2, JAK3, MARCO, MYD88, NCF4, NOD2, PRKCD, PSMB9, PTPRC, RAG1, SAA1, SBNO2, SELL, SERPINB2, SLC11A1, SPA17, SPINK5, STAT1, STAT2, THY1, TLR1, TLR10, TLR4, TLR6, TLR8, TNFRSF13B, TNFSF14

Column: DataSheet_1.docx-2-Names
Caption: were obtained at admission, reflecting lung, liver, renal and cardiac function and hemostasis ( **Supplementary Table 6**)  Click here for additional data file
Genes (40): ABCB1, CCL24, CCR3, CCR7, CD160, CD1C, CD209, CD28, CD4, CD40LG, CD5, CD7, CLEC4C, DPP4, DUSP4, FCER1A, FOXJ1, GATA3, HLA-DPB1, IL23R, IL2RB, IL4, IL6, IL7R, KIR3DL2, KIT, KLRB1, LILRA4, LRRN3, LTK, MAGEB2, MS4A2, NT5E, PTGDR2, RORC, SH2D1B, SPP1, TCF7, TIGIT, TNFRSF11A

Column: DataSheet_1.docx-2-Names_1
Caption: were obtained at admission, reflecting lung, liver, renal and cardiac function and hemostasis ( **Supplementary Table 6**)  Click here for additional data file
Genes (40): CARD11, CD1A, CD244, CD247, CD3E, CD3G, CD6, CD96, CR2, CXCR5, DOCK9, ETS1, FCER2, FLT3LG, GZMK, HLA-DPA1, HLA-DRA, HLA-DRB3, ICOS, ICOSLG, IL11RA, IL12RB2, IL21R, KIR2DS1, KLRC1, KLRC2, KLRG1, KLRK1, LCK, LY9, NEFL, NFATC2, RORA, RUNX3, SH2D1A, SIGIRR, SPN, TNFRSF18, XCL2, ZAP70

Column: DataSheet_1.docx-3-Names
Caption: were obtained at admission, reflecting lung, liver, renal and cardiac function and hemostasis ( **Supplementary Table 6**)  Click here for additional data file
Genes (35): ARG1, C8B, CCL1, CCL13, CCL18, CCL27, CCR9, CD34, CEACAM1, CEACAM6, CLEC5A, CRP, CSF3, CTAG1B, ELANE, FCGR1A, IFNA1, IGLL1, IL12B, IL17A, IL34, MAGEA3, MPPED1, OSM, PDCD1LG2, ROPN1, RRAD, S100A12, S100A8, SERPING1, SPINK5, SSX4, TPSAB1, TREM2, ULBP2

Column: DataSheet_1.docx-3-Names_1
Caption: were obtained at admission, reflecting lung, liver, renal and cardiac function and hemostasis ( **Supplementary Table 6**)  Click here for additional data file
Genes (35): BCL6, CD274, CD276, CD59, CSF1R, CT45A1, CXCL2, EGR2, EPCAM, FAS, FCER1G, HLA-C, IFITM1, IFITM2, IFNA7, IFNL2, IL18R1, IL18RAP, IL1R2, IL1RAPL2, IL1RN, IL25, IL27, IRF1, LILRA5, LY96, MAPK14, MRC1, PASD1, RAG1, SAA1, SERPINB2, TAP1, TLR5, TNFSF13B

Column: DataSheet_1.docx-4-Names
Caption: were obtained at admission, reflecting lung, liver, renal and cardiac function and hemostasis ( **Supplementary Table 6**)  Click here for additional data file
Genes (23): CD160, CD3G, CD8A, DDX43, DUSP4, GATA3, GNLY, GZMK, ITGB4, KIR3DL2, KIT, KLRD1, KLRK1, LAG3, LRRN3, PRAME, RORC, S100B, SMPD3, TNFRSF11A, TNFRSF4, TPTE, XCL2

Column: DataSheet_1.docx-4-Names_1
Caption: were obtained at admission, reflecting lung, liver, renal and cardiac function and hemostasis ( **Supplementary Table 6**)  Click here for additional data file
Genes (22): CD1C, CD2, CD244, CD3E, CD4, CD8B, CD96, CX3CR1, GZMH, GZMM, ICOSLG, IL32, IL7R, KLRC2, KLRG1, LGALS3, NT5E, RORA, SH2D1A, TBX21, TIGIT, TNFRSF18
